Paper: PMC10265985 (part 13 of 28)
Gene lists read by software from the paper's tables and supplementary files (Rummagene). Names were converted to human gene symbols, whatever the organism studied; row order is not kept.

Column: pnas.2300052120.sd02.xlsx-InhSV2CII-GeneId; pnas.2300052120.sd08.xlsx-Inh-SV2C_II-GeneId
Caption: Dataset S02 (XLSX)  Click here for additional data file
Genes (62): TASOR2, BMERB1, STXBP5L, CRPPA, SEPTIN2, TAFA5, CRLF3, POLR2J3, SMYD3, TAC1, TAFA2, ZBTB16, EEF1AKMT2, RPS6KA2, AOPEP, MFF, DOP1A, OSBPL3, PDE8B, ADARB2, MRPL41, PLCG2, SAMD5, NOS1, CADM2, MAP1LC3A, SYNE1, CERT1, FRY, ANKRD55, LUC7L2, METAP1D, MAP3K5, DIPK1A, OPRM1, SEPTIN7, PRELID2, RND3, RASGRF2, MRTFA, COL25A1, CA1, RESF1, SYN3, ARL17B, GALNT13, AKAP6, FUT9, ANKRD44, MRTFB, GOLGA8B, PLCB1, SLC24A2, SLC8A1, SPECC1L, PRXL2A, RELCH, LINC02210-CRHR1, WSB1, KCNAB1, KALRN, SGCZ

Column: pnas.2300052120.sd02.xlsx-InhVIP-GeneId; pnas.2300052120.sd08.xlsx-Inh-VIP-GeneId
Caption: Dataset S02 (XLSX)  Click here for additional data file
Genes (117): RBMS3, TRPC4, PDE5A, SLC60A2, SEC62, PALM2AKAP2, BMERB1, TMEM232, CCK, SPOCK1, GDAP1, CXCL14, LRRC7, PTPRZ1, GOLGA8B, CRH, UBE3A, POLR2J3, VGF, PLCG2, ADAMTS17, CPE, SEZ6L2, ATP1B1, AGBL4, FRAS1, VIP, CCNH, KCNAB1, ANKFN1, REDIC1, ASB3, ETV5, SHISA8, BEX3, RPL32, ERBB4, KMO, CDH18, SARAF, TNKS, CHSY3, CNTN3, MRTFB, KCNMB2, SLC1A2, PDE8B, UNC13C, MRTFA, DIPK1A, MAK, CLU, KCNJ3, SNTG1, RPS27, BICC1, LUC7L2, CALY, TMEM59L, TSPAN7, PHF3, LRRTM4, RPS28, WSB1, KCNQ5, NELL2, SYT1, LANCL1, OSBPL8, CRPPA, DOP1A, TAFA5, ITM2B, LCORL, AOPEP, CRLF3, SYNE1, NBEA, SLC1A3, RPL41, FILIP1L, LINC02210-CRHR1, ATP6V0C, PWWP3A, THY1, TMEM14B, SCG2, PLCB1, APOE, C16orf95, SEPTIN7, ANKRD30BL, METAP1D, ATP6V0E2, SEM1, LHFPL6, TMEM144, NCKAP5, ARL17B, RABGEF1, SNAP91, RPL13, RAB11A, CALM2, FXYD6, ZNF544, GRIP1, RPS25, TAC3, PDE10A, KIF26B, TAFA2, OLFM1, SYN3, SRSF5, DCLK1, CNR1

Column: pnas.2300052120.sd02.xlsx-Micro-GeneId
Caption: Dataset S02 (XLSX)  Click here for additional data file
Genes (547): LINC02798, ZNF710, A2M, CEMIP2, AZIN2, DARS1, CCDC144A, BMAL1, PRRC2C, VMP1, ITGAV, AIG1, CHSY1, DIP2A, HS3ST1, SLC1A3, SIPA1L2, NEB, PTPRC, SGK1, TYMP, PTPN2, HRH1, RPS6KA5, ADAM10, RAPH1, MX2, TNFRSF21, SPTLC3, TBC1D4, SNX29, HPGDS, ITGB5, SLC2A5, PHF21A, ABCG2, SPIN1, DOCK4, CUL1, GLIPR1, CARMIL1, CASP4, RPL37, EIF2AK2, EEPD1, SLC25A37, SRRM2, EGLN1, CD14, RPS8, ARHGAP25, BCL6, HK2, TIAM1, ETV6, TASOR2, PLSCR1, MINDY2, SRGAP3, SLC4A7, ETS2, MTURN, RGS10, PARP14, COP1, GPR65, TRIM13, DPYD, PLCL1, NAV2, SFMBT2, LRP1B, LRMDA, LY96, TUT4, FMNL2, SUSD3, FOS, ALCAM, PLP1, CUEDC1, ARAP2, LPAR1, NSD3, RIN2, TENT2, C12orf75, FCGR3A, DCLK2, RPS24, OGA, DAAM1, P3H2, GPC5, ECPAS, PDK1, NACA, PPA1, SUMF1, IFI16, STK10, NPAS3, KCTD7, CHST11, MLXIPL, STRBP, CAPZB, ERCC6, ACSL1, IL21R, SCMH1, FCGR1A, SLC22A23, GUCY1A1, TBC1D14, KLF12, CD93, MS4A4E, MCF2L2, YEATS2, HIVEP2, MTSS1, FMR1, RNF125, HDAC4, SLC29A3, MSI2, RPL13A, ZZZ3, PIM1, PARVG, MNDA, CEBPD, PLAC8, EDIL3, FOXO1, OTULINL, RNF150, SRGAP2C, RPL28, SCIN, IL3RA, HSPA1A, ZFHX3, METTL9, EPB41L3, LGMN, BLNK, TRPM3, PLD4, OPRM1, AIDA, TRPM2, NLRC5, SOCS6, MRC2, KDM7A, SIGLEC1, NECTIN3, IKZF2, UBXN2B, ASCC3, DNMT3A, XRN2, FTH1, NHSL1, DISP1, VPS35L, DDX60, RPL38, FLVCR2, ROBO1, RPL19, ARHGAP26, TMEM51, CCND3, CPA6, SORL1, PGCKA1, SP100, TRIM25, KLHL2, PLD1, ERBIN, C3, GPR155, HIF1A, GNG10, TLR2, GAS7, SPP1, RPS11, ZFP36L2, KHDRBS3, POU2F2, DLEU7, SP110, RPS6KA1, SLC11A2, SMYD3, SLC7A8, ITPR1, ZC3HAV1, GAL3ST4, DST, MRC1, PRDM11, NR3C2, TGFBR1, SH3RF3, RPS18, BCO2, MERTK, ANK2, HNRNPDL, HAMP, ARID5B, PRKD3, TANC2, LARGE1, GOLGA4, RGS1, P2RY13, FAM13A, SPTLC2, CACNB4, HSPA1B, NXN, C11orf65, GRID2, PTPN14, ARHGAP22, PRKN, GPR183, P2RY12, CST3, DENND3, PDE4B, ACER3, ABCA1, FYB1, SRGAP1, AUTS2, ADGRE2, PTPN1, RPS6, ANKUB1, PCNX2, IL6ST, BACH1, DDX21, F13A1, ULK2, DISC1, CC2D2B, AP1B1, LAP3, CLEC9A, IGF1, PHACTR1, RPL35, RUNX1, KIRREL3, KIF26B, SLC1A2, DSCAM, LYVE1, SCFD2, MFSD11, PEAK1, FAM110B, FMN1, DEPTOR, PADI2, MAP4K4, MAP3K8, MSR1, PMEPA1, PDE4D, GPR34, TTC28, GCNT2, ARL17B, SLC23A2, ARMH4, RPL23A, ANKS1A, RUBCNL, CACNB2, TLR5, ANKRD22, YBX3, IGSF6, TNFAIP2, GCA, PLCXD3, OSBPL11, SPRED1, XYLT1, LRRC4C, PSTPIP2, KDM4C, SAMD9L, PLAT, STX6, MS4A6A, PAQR8, CX3CR1, ZNRF2, FKBP15, ZNF292, TBC1D8, ZBTB16, RPL36A, TNFSF13B, PILRA, BRINP2, MX1, SLIT2, KCNQ1, ZSWIM6, TRERF1, ALPK1, NRIP1, RPS25, ERC2, ANKRD36C, ENOX2, TRIM22, CD84, CABLES1, STON2, PLCB2, TUT7, AFF3, SAMSN1, AKT3, PIK3AP1, APOE, JUN, ASTN1, SHROOM3, ITPR2, GK, RHBDF2, SEC14L1, RYR1, JAK3, LYST, ITGAX, SH3BGRL, DCAF6, RPS6KA2, GPCPD1, RERE, CSF2RA, CPED1, OSBPL6, ANXA4, SUGP2, AGTPBP1, GLIS3, FRMD4A, ITGAM, RPL32, KCNMA1, ATP8B1, MBP, DPYS, CIITA, MAP3K5, PRP4K, GOLGA8A, DDX60L, SYT17, SAMHD1, MGAT4A, GRK2, CPEB4, UGGT2, TBC1D2B, CD163L1, IL4R, RASAL2, GOLGB1, ROR2, GLCE, P4HA1, ABI3, PRPF38B, SLC2A9, ALOX5, CSNK1E, GIMAP8, CDH23, RPL26, SSH2, RPL31, SGMS1, DENND11, SLC11A1, RPL39, RAB11A, KDM4B, TANC1, TLR4, ARMH3, NKTR, NLRP1, PUM3, EDA, OLR1, ARHGAP17, SIPA1L1, SLC35G2, TMEM176B, DUSP1, AMOT, BABAM2, RASSF4, CYTH4, SPATA13, OXR1, FKBP5, IL15, PCNX1, NUFIP2, H3-3B, BNIP3L, IFI44, NR1D2, FAM177B, CTBP2, BNC2, BMP2K, PYGL, CELF2, SPATS2L, MAMDC2, STK3, RNASET2, CCSER2, STAT1, NCK2, RBPJ, PCDH9, CHCHD7, IFI44L, HECTD2, ZNF804A, LRRK2, RNF213, GAREM1, SAMTOR, XAF1, IFNGR1, CAMK1D, HIVEP3, EML1, RNF149, SHOC1, SRSF7, STAT3, AMACR, PHC2, ADAP2, RPL27A, SOX5, TMEM163, KDM3A, TNFRSF1B, TMIGD3, DHRS9, SELPLG, MPZL1, PER3, FMNL3, SSBP2, SLA, CD163, SH2B3, SPATA6, GRK3, SMURF2, ATP7A, SNX18, EIF4A1, ATP2B4, TMEM131L, DOCK5, VSIR, APPL2, FAM20A, CD81, RRBP1, WLS, DSE, PID1, EEF1A1, NIBAN1, HCLS1, NAMPT, CD83, RORA, PARP9, PIP5K1B, MGLL, PGK1, WASHC4, EPSTI1, PTCHD4, B3GNT5, FBXL5, ANKH, PDE9A, MAP2K6, SBNO2, RPL37A, B4GALT5, MMP24OS, MARCHF1, IL17RA, MED12L, ANKHD1, SRGAP2B, PPARD, TPCN1, LRIG1, PGM5, UNC5C, BICRAL, CCDC50, MAF, ITM2B, RNF144B, HTRA1, IGF2R, FUT8, ARHGAP4, ATP11A, ANKRD44, ARL5A, LIMK2, MECP2, PFKFB3, SLC25A19, CHN2

Column: pnas.2300052120.sd02.xlsx-MOL-GeneId; pnas.2300052120.sd08.xlsx-MOL-GeneId
Caption: Dataset S02 (XLSX)  Click here for additional data file
Genes (268): EGLN3, COP1, RNASE1, HEATR5A, SLC4A8, RETREG1, CLDN11, DAB1, PAQR8, HHATL, SNX29, SEPTIN4, TOGARAM1, MRTFA, SETD7, FAM53B, XYLT1, ZNF365, TVP23C, FTL, DIPK2B, PLAAT3, EEF1AKMT2, CDRT4, RO60, NECAB1, TASOR2, ARL17B, NAALAD2, SLC1A3, PWWP3A, POLR2F, VPS35L, PLCG2, CERT1, IFT80, SLC1A2, RPL41, FGF12, TIMM23B, PLCL1, LUC7L2, INSYN2B, BMERB1, SEPTIN10, CHD1L, ADGRL3, ITPRID2, SPATA13, KCNAB1, KIRREL3, HS3ST5, CPOX, SAMD4B, PARD3, MACROD2, SPECC1L, STX16, GLDN, FGF14, EFHD1, DIPK2A, MTAP, CSMD1, TMEM144, KCNMB4, PTGDS, CAPN3, DENND11, PLCB1, ATXN1, ZDHHC20, HSD17B3, TASOR, CLU, ZBTB16, ACAD11, SMOC1, STPG2, TMEM14B, GAPDH, APOD, CHN2, LGR5, RAPGEF6, OPCML, IKZF2, SNRNP70, BCL2, DLGAP1, SGCD, SPART, CST3, RBFOX1, SLC25A48, PITPNC1, ITGB8, APOE, ABCG1, LDLRAD3, ROBO2, LRP2, CPE, SCG3, NFIB, PDK4, RFFL, LRRC63, ATP6V0C, ETV5, GPC5, LRRC8B, ITPR2, DIPK1A, FAM107B, AFDN, LHFPL3, RESF1, ADAM12, ANLN, PTPRM, ATP8A1, BRMS1L, SEPTIN2, ZFYVE16, SREBF1, DMAC2L, FTH1, PPP4R2, FCHSD2, EVA1C, SRPRB, GPHN, POLR2J3, PALM2AKAP2, JAK1, ERBIN, L3MBTL4, MAP2, GPM6A, SPOCK1, PTPN11, FAM171B, OTUD7A, CACNB2, SEPTIN7, NSD3, KLHL3, ATF7, CSMD3, ZFPM2, TAFA5, ZZZ3, SLC5A11, GRIN2A, MDGA2, TAFA4, DIPK1C, ESRRG, CERCAM, CNDP1, SLC35F1, PDE1A, SUMF1, RANBP17, SYT1, LSAMP, GPR158, PCSK6, KLF9, NRXN1, SH3TC2, ST3GAL6, GCNT1, RBM27, TPTEP2-CSNK1E, ERBB4, PREX2, SAMHD1, NAV3, NALF1, FMN2, EML1, CNTN3, GRIK2, SLCO1A2, MRPS28, FIP1L1, NPHP3, PPP3R1, LRRTM4, FNIP1, TENM3, MAN2A1, SVEP1, TNS1, DBNDD2, PACC1, ITGA2, RASGRF2, TRIM59, MAGEC3, CTNNA3, IQCK, ZNF652, ZDHHC11B, CRYAB, SEPTIN8, ADGRV1, LRP1B, ADAMTS18, ABTB2, SGCZ, LRRC1, SOX6, ADIPOR2, DOP1A, ASB3, MAML2, SLIT2, RYR2, TMEFF1, CRYBG3, TACC1, CKB, DPYD, RABGEF1, FKBP5, LRRC8D, GPR75-ASB3, BABAM2, MET, LRRC4C, ADARB2, ARPP21, RAB30, CNTNAP2, ANK2, SPARCL1, DCAF8, RBAK-RBAKDN, DPYSL5, FUT9, NRG3, PRKN, PTPRZ1, GRIA2, SELENOP, FOXN2, HSP90AB1, WHRN, RELCH, SOX5, TMEM132C, CTNNA2, ECPAS, AOPEP, SYNE1, PRRG1, KAT2B, SGK1, ANKHD1, ZNF708, ELAPOR2, PLEKHH2, PRKX, ABHD2, SARNP

Column: pnas.2300052120.sd02.xlsx-NeuL4I-GeneId; pnas.2300052120.sd08.xlsx-Neu_L4_I-GeneId
Caption: Dataset S02 (XLSX)  Click here for additional data file
Genes (102): RBFOX3, ADD2, NIPAL2, ROBO2, GPATCH2L, SNTG2, CNKSR2, DOK6, HSPA12A, SPRED1, SPRED2, SLIT3, CDH22, PLCB4, FSTL5, PHLDB2, IL1RAPL2, ZEB2, UST, CALM1, DOK5, POLR2J3, CLVS2, SORT1, UBAC2, FAIM2, CDHR3, SLC1A2, BAALC, HOMER1, SYN3, NECAB1, PLCG2, PDE10A, PTPRT, SLC1A3, RTN1, BCL2, OSBPL3, CCDC175, TMEM63C, RNF144A, PURA, GOLGA8B, RPS6KA5, OTOGL, XKR4, FRY, UPF3A, MGAT4C, CACNA1C, GDAP1, ETV1, MTCL1, INPP4A, MRTFB, GALNT11, HS3ST4, R3HDM2, EPB41, KSR2, REX1BD, MYT1L, PID1, PPP2R2C, SIK3, PIK3CA, PRKAR2B, TSPAN5, KCNT2, ARHGAP20, WSB1, CADPS2, TAFA2, DGKG, PLEKHA1, TIAM1, ETV5, STAT4, PDE5A, CNTNAP5, MCTP1, TMEM59L, KANSL1, RHBDL3, MYRIP, LUC7L2, ZFPM2, MAP4K3, PDS5B, BNIP3L, PTPRZ1, CDC14B, OGFRL1, HMGCLL1, ASIC2, ARL17B, ABCA10, KCTD8, MAP1LC3A, SCAI, RPL41

Column: pnas.2300052120.sd02.xlsx-NeuL4II-GeneId; pnas.2300052120.sd08.xlsx-Neu_L4_II-GeneId
Caption: Dataset S02 (XLSX)  Click here for additional data file
Genes (88): PDE8B, MYRIP, SEMA3A, CNTNAP5, SLC1A2, FAM13A, FBXW7, SYN3, CRPPA, ST7, PLEKHA1, LINC02210-CRHR1, UST, AOPEP, SORT1, DOP1A, SPRED2, RPS6KA2, ALDH1A1, CNTN1, BABAM2, POLR2J3, XKR4, LUC7L2, NECAB1, ASIC2, TASOR2, GRK3, RPL41, CALM1, MGAT4C, GOLGA8B, PALM2AKAP2, MCTP1, WSB1, SPRED1, ROBO2, MAP1LC3A, CACNA2D3, CDH12, KANSL1, CADPS2, GDAP1, R3HDM2, STX1A, SEPTIN7, PTPRK, ATP8A2, TAFA2, NIPAL2, BNIP3L, HOMER1, GRIP1, THSD7A, RORA, PDE10A, FRAS1, PHACTR1, TMEM179, CCPG1, RPS6KA5, RHBDL3, JAK2, DIPK1A, DIPK2A, MRTFB, GALNT14, TOX, PTPRT, LENG8, UPF3A, TMEM14B, TAFA1, CDHR3, PTMA, KCNAB1, ARL17B, KCNH1, GLDN, ETV5, PHLDB2, XYLT1, ERC2, CERT1, MAPK4, TMEM59L, PLCG2, HS3ST4

Column: pnas.2300052120.sd02.xlsx-NeuNRGN-GeneId; pnas.2300052120.sd08.xlsx-Neu_NRGN-GeneId
Caption: Dataset S02 (XLSX)  Click here for additional data file
Genes (1472): SAXO6, USP14, ADGRV1, TRIM33, USP46, SNCB, DRP2, PCNX4, SBNO1, OAZ1, PDXK, CMAS, ITGB3BP, OPCML, RPL12, PIP5K1B, P4HTM, IQGAP1, CALD1, CSNK1A1, SMYD3, SPOCK1, PELI3, RNPS1, ARV1, CHST10, NR2F1, SPAG9, SSX2IP, PCDH19, CHCHD2, NRBP1, USP8, GNA11, ATP5MG, C12orf76, XRRA1, SATB2, GTPBP4, SLC38A1, CDK16, SAMD8, GRM5, HIF1A, SUPT16H, SRSF5, ANXA11, ATP5F1E, INIP, NIPAL2, PALM2AKAP2, HNRNPUL2, DEK, TIMM17A, CDKN1B, AMN1, NETO1, ARHGAP35, TOM1L1, UBLCP1, PLRG1, RBM25, DENND1A, BLTP3B, UQCRC1, TNPO2, CARNMT1, GNPTAB, GANAB, EIF4A1, VPS9D1, NR1D2, BAIAP2, ATP5MF, GRK3, FARP1, MMP24OS, ANKRD28, FAM169A, PDE4DIP, DPYD, BSG, LRPPRC, WASF1, USP9Y, FUT9, MTUS2, MICU2, ASAH1, UBA5, GABRB2, STAU1, CLCN7, LAMB1, NELL2, DUSP14, EPC1, COX6C, SFPQ, PSMA4, ABHD8, SOD1, RPL41, CDKL2, ACTR10, SBF2, ZFR, FAM171A2, TAX1BP1, SCAPER, TAFA2, LY6E, SPOCK2, DCLK1, GLCE, EIF4G3, FNBP1, PTPRJ, ESYT2, DOCK9, HSPA13, TMEM183A, ID2, WASF3, WASHC4, ARL6IP1, EIF1, RNF150, MTX2, FOXJ3, PFDN1, RBBP6, VCF1, TXNRD1, EIF5A, NAALAD2, CAB39, ATG16L1, SUMO3, ANO4, NIN, NME2, NDUFAF2, ZFAND5, NDUFA10, ATP5F1A, MTHFD2L, MTURN, ST7, WTAP, NDUFAF4, RPS29, PTPRD, COX4I1, WDR47, CETN2, SAMHD1, CCDC88A, GRID1, CBLN4, PNMA8B, TMEM222, PSME3, EXOC4, LRRC8D, SIN3B, SKP1, SLU7, TRHDE, RBPJ, TUBB4B, RGL1, SLC25A12, SLC22A15, COG4, DYNC1I1, WNK1, HDGFL3, TCERG1, KCNQ2, BTG1, RNPC3, MIER1, ARHGAP32, ELAVL3, GALNT16, TXN, MYRIP, SAE1, CHD2, GPM6B, TSC22D3, CYCS, CADPS, OPA1, SAP18, TEX2, B3GALNT1, PA2G4, USP11, MCFD2, VRK1, PCLO, MTSS1, IGF1R, C17orf58, ARIH1, KANTR, DMAC1, INAFM1, STX17, CAPZA1, RPL3, COG3, BICDL1, SYNJ2BP, FAM13C, ZMYND11, JMJD1C, ARPP21, COX5A, PJA2, RSPRY1, UBE2Z, BASP1, ZSCAN18, FAM204A, NCDN, ADCY9, KIAA1143, SH3GL2, CPLX1, CACNG3, EXOC6, ANO6, PRP4K, PPP2CB, BTF3L4, SOS1, TP53BP1, DCPH1, PIGX, EIF3K, GLRX2, SMIM8, CSNK1G1, SYNGR3, DSTN, B4GALT6, THAP5, HNRNPH2, TBC1D30, MEST, ANKRD17, MTAP, LRRFIP1, GAPVD1, CNTN4, GBF1, FSTL4, BTF3, TMOD1, TPP2, ST13, THUMPD1, IVNS1ABP, ATP9A, SPCS3, CASKIN1, ERC1, RBSN, INPP4B, CSTB, XPR1, CEP68, TUBB, CYRIB, GLRB, KTN1, IDI1, WDR7, MPRIP, RBM8A, UBL3, STXBP5L, KANSL1L, ANKLE2, CYP46A1, PTMA, RUNDC3B, SESTD1, NRDC, WIPF2, UPF2, LRFN5, LZIC, SPAST, NDUFA12, ZNF706, PCMTD2, C9orf78, CCDC85B, UBE2N, OCRL, ERH, TBC1D32, ATMIN, SH3BGRL3, EPDR1, ITM2B, GLOD4, ARL2, MMD, SYNM, COPRS, PRKAR1B, USP25, SSBP1, STARD9, GRIA3, FAM89B, CFL2, UMAD1, ITSN1, ZNF577, KPNA5, EPB41L3, DGKE, CRPPA, SCFD1, LDHA, PINK1, RAPGEF4, CARMIL2, CUL3, FBXW2, CEP20, CEP126, RPS15, DCTN3, ARMCX3, AP3S2, EIF4B, ZFPM2, PTPRA, HNRNPH3, COA5, HMGCLL1, UBE2E3, YWHAH, BRINP2, TXNDC16, TSG101, PTPN2, ME1, FBXO16, EGLN2, PIN1, SRSF9, PCGF5, DYNC2H1, NRIP1, CDC5L, LRRTM2, DGKB, MAP2K6, ZRANB1, GRID2, BMPR2, TTC14, NTM, BLZF1, ATP2B4, CCND2, PDCD6, FANCL, DENND6B, IQCJ-SCHIP1, MAP7, GALK2, HNRNPC, ZNF669, CNST, GLUD1, TAFA5, RNASEK, HSPA4, CCNDBP1, UNC80, TMF1, PARVB, IFNAR1, RPL38, TET1, H3-3B, BAG4, DYNC2I1, LYRM4, RBIS, FRMD5, RPS16, KCNJ9, AP1S1, CAPRIN1, TAF1, HDDC2, BANF1, NR3C2, ROGDI, TMEM130, PRKAA2, RPL18A, HACL1, ACYP2, PCMT1, SRPK1, RPS25, GOPC, AKAP9, CEP44, SPIDR, SNX14, TTC3, APPL1, PDXP, PREP, ARL6, BCAT1, FYRD1, COPS9, KANSL3, ARPC1A, MIB1, CLNS1A, NMRK1, NRXN3, KGD4, NALF1, PDXDC1, MNAT1, GTF3C1, CD83, CAMLG, PRR13, GRIA4, ARMC10, CACNA2D1, NDUFB8, SCAI, TMED9, TBPL1, PCNX2, GABRG3, AFTPH, SSU72, ALDH6A1, SYNPO, ASPHD1, TLCD4, CAMK1D, NECAP1, ITCH, OXR1, LHFPL6, SSNA1, RAPGEF5, KBTBD11, DNAJC7, USP22, ACAT1, PCSK1N, CDC40, C2orf80, TMEFF2, SORBS1, BBS9, SND1, MROH1, FAM135B, NEBL, VDAC3, HNRNPDL, PPP1R11, RAB11FIP4, GPR155, MT3, TMEM87A, NRCAM, RPS6KC1, CYFIP2, CLPX, ARHGDIG, ADGRL1, ZDHHC14, PODXL2, ULK2, PSMB1, RAB15, SHISA4, LYST, HIGD1A, FRMD4A, PAK1, THOC2, CDYL2, NDST3, METTL15, ACBD6, UBE2R2, KIAA0232, ARHGAP12, SH3PXD2A, NLGN4Y, TCHP, HDHD2, TENT4A, MAGI2, TMEFF1, CADM1, DSCAML1, BRWD1, SERPINF1, MED19, TUBB3, AHI1, BCL7A, NOVA1, GALNT9, RABAC1, RPRD2, SNAPC3, SPCS1, FZD3, MED15, SORBS2, ANKRD33B, TMEM167A, TTL, KCNJ3, RBM28, GCC2, WDR43, PXK, MECP2, RPL10A, ANKHD1, FOXG1, CCDC93, ANAPC5, FAM162A, GPATCH8, SMIM12, NMT1, KIF5A, PACSIN1, MTCH2, ANKS1A, SLC6A7, RC3H1, MAPK1IP1L, RHOBTB1, MAP3K13, KPNA1, SPTSSB, MAZ, TM9SF2, SMCHD1, RBM33, DSCAM, PTK2B, RALGPS2, ADAM23, SUCLG1, UPF1, ATF6, IFI6, PRKCI, VWA8, ZMAT4, MAP2K1, CDC27, SH3GLB2, HMGXB4, PCNT, AKAP12, ACSL6, SLK, MAPK8IP2, MZT2B, ADAM32, RARB, UGGT1, PNMA3, IL6ST, PLXDC2, NDUFV3, MTMR12, DGKZ, SNRNP200, NUP58, ANAPC4, TBK1, YLPM1, LRRC47, LGI3, SIL1, RTCB, CCT3, MYL6, CCDC149, HMGCR, FYTTD1, ZNF704, UBAP2, HPRT1, WDR83OS, TJP1, ENY2, MTR, PPP1CC, CEP170, SIPA1L1, DENND3, CIAO2B, MLF2, TRAPPC11, PRPS1, TEX264, MACIR, BSCL2, TRIM23, LRP1, ZNF155, GLRA3, ATCAY, SLC36A1, PYGB, CHMP2A, RPS12, ST6GALNAC5, SEPTIN11, RPS4Y1, RABEP1, DCC, ZNF540, TSC2, NRF1, PIGG, UBE2K, CLCN6, KALRN, TMEM151B, ACTR2, DYNLL1, PDE4D, SMU1, BICD2, XPOT, NAPB, PRRT1, DPM2, FLOT2, MYH10, CBLN2, DTNBP1, JAM3, TCP1, SLC6A17, PWP1, MRPS34, HINT1, DOC2A, RASA2, GABBR1, SNU13, TYRO3, WDR45B, TRUB1, PSIP1, RGS7, NDUFA5, CSRNP3, CASP8AP2, SKIC3, COPS6, DOCK3, PIP4P1, COX7C, SETD5, UGGT2, FNIP1, OPHN1, BRD10, PDZRN4, MLLT11, CNOT8, MACF1, PRPF19, EI24, TMBIM6, CEBPB, SEMA6A, TMEM25, KHSRP, STRAP, MFSD6, NREP, OTUD7A, CHD3, ATAD1, AKAP13, NFIC, BCL7B, MICOS10, MRPL33, CISD2, ACTR6, TTBK2, SLC39A3, APLP2, PTPRE, COG6, SLC2A3, ZNF507, CAMTA1, ATP6V1C1, PRDX1, PNN, NUMA1, PWWP3A, ZC3H7A, NIPSNAP2, MAGI3, ARMH4, NUCB2, SLC38A6, DMAC2L, TMEM14B, QDPR, MYSM1, KATNB1, PRKCZ, RAB28, CAPZB, MAPK8IP3, SHROOM2, DNAJC21, RASGRF2, ACOT7, GDAP1, MAGEF1, IGSF10, SMIM14, RPS11, LAMP2, SLC9B2, DICER1, SH3D19, GMFB, ZFYVE28, PTBP2, PFDN4, SACS, ZMAT3, TPRG1L, DDA1, MAP3K4, C1D, FBXO11, GNS, DPP6, PRR7, PRRC2C, BMPER, ZNF280D, KHDRBS3, TNPO3, CSNK1D, ESRRA, ATE1, TCEAL2, PLEKHA8, TMED7, ORC4, ARAP2, PPP2R5E, ATP2C1, HK1, RPL23A, USP7, DUSP26, CREBZF, BAALC, TBC1D5, BTRC, GOLGB1, NDUFA6, SEMA4D, CLCN4, ATP6V1G2, MKNK1, SAMD12, ABCF2, DYNLL2, BLOC1S2, ASIC2, PPP2R1A, UBXN4, RHEB, PPP3CB, ZYX, SAT1, GABARAPL1, SNX12, CTNNBL1, PAM, TNPO1, TPM4, TARBP1, PITPNB, SPRYD3, BBIP1, ADAM9, FAM120B, FMN1, ILKAP, CHMP3, DNAJA2, COX14, SEC24B, ACTB, XPNPEP3, AKAP5, CEBPZOS, FBXW11, LRATD1, YY1, PTGDS, RPS27A, PTPRN, SMIM10L1, RAF1, LINGO1, UNC13B, ZCCHC17, ADCY3, CRACDL, RPL32, TRA2A, PIANP, MARK3, PKNOX2, ZHX1, TBC1D1, MAGED1, SLMAP, MAPKAP1, SHISA6, BCAP31, YPEL5, MBNL1, PPP2R3A, GKAP1, CCDC14, SPIN1, CIRBP, LMTK1, UBE2J1, DPY19L1, PPM1K, HMOX2, NGRN, RABL6, SYMPK, UBC, ACVR1B, STMN4, USP33, TOP3A, NDUFAF5, RPS27L, RNF38, FAM91A1, NUDT4, ATP6AP1, DDAH1, DGKI, PEX5L, SPTBN2, EIF4H, JAK1, LHFPL4, MAP4, KIAA0408, SNCA, ANXA7, SNX10, NUDT9, SGSM1, STX7, COPG1, UBA6, DLGAP1, ARNT2, TSC22D2, GSKIP, GABARAP, DERL1, ENPP4, MEGF9, FOCAD, C17orf75, PTP4A2, SAR1B, UBB, ZNF428, RPL13, PTPN13, TTC5, COX7B, TRPS1, KCNMB4, ORMDL1, RPL21, AP3M2, ZNF680, TAF1D, AFF3, CCDC138, EIF5A2, MEAF6, HGSNAT, SYN3, PDE7A, PDPK1, ERCC6L2, GPRASP1, RPL31, ARL3, ENOPH1, TMEM132B, TRIM36, SMIM19, CEMIP2, MTPN, DIP2A, NBEA, PRDM4, CACNA1A, BAZ2B, RAP1B, HDLBP, NPEPPS, RPS28, CUL2, DPP7, GNG3, SRCIN1, WIPI2, H2AZ1, TBC1D22A, STAT2, SNX3, AP1M1, COX6A1, COP1, SNRNP70, GTF2F1, PIKFYVE, SMAP1, PPID, SNRK, KAT2A, RSL24D1, FER, SYT13, RAD23B, GSTM3, IDH3G, NFE2L1, CACNA1B, ICE1, NCEH1, ADIPOR2, HNRNPU, HDAC4, SNTG1, CDK6, MPP1, PDCD5, CXXC5, RNF216, LRRFIP2, GDAP2, TBC1D19, TIAM1, LSM14A, NKTR, RPS21, ARHGAP44, HECW2, SELENOK, CHMP4B, BNIP3, RPL9, SLC2A13, PFN2, SRPK2, PTPRN2, RAB8B, PPP1CB, COX11, MTF2, ACADVL, ZNF248, APC, PLCG2, MRPL18, GET1, RLF, UBXN1, MAPK9, RPL24, ATP13A3, FEZ2, LANCL2, SERF2, TECPR1, CDH18, MTRF1L, ALS2, CNTNAP5, GULP1, GPX4, OSBPL6, TMEM43, BIN1, CYB5B, ADD3, CHGB, SGTA, PHLPP1, SLC25A5, PPP1R3F, EDF1, TAPT1, AACS, MOSMO, BRI3BP, STAM2, XRCC5, GON4L, DNAJC13, CRYAB, FAM13A, FKBP1A, EXOC7, HLTF, VXN, MARCHF1, VPS36, SMC6, FOXK2, CHD5, COX8A, PDS5B, TOLLIP, SCN2B, MYADM, DLG1, SPTAN1, BCL11A, MCTP1, MRPS16, PRKN, TGS1, NSA2, SLC25A4, BLOC1S4, RAD21, WASHC1, CIB1, TCTA, PTPN4, WWC2, CACNG8, BLTP1, TMEM209, SNAPC4, FKBP8, PRICKLE2, CACNA1C, BABAM2, GAS2L1, ARSG, BOD1, TRIO, ZFYVE21, IFTAP, RNF213, SEL1L, EDEM3, TPI1, SCARB2, CELSR2, LYSMD2, CACNA2D3, CDK17, KLHL42, RAPGEF2, MAPK8, EIF2B5, UBE4A, ITPK1, CHMP1B, IREB2, HNRNPA1, NDUFB10, GTF2A2, PIP4P2, SPOP, ST6GALNAC3, PDIK1L, RNF111, GUK1, MLLT10, FOXP1, PDZD2, NCS1, UBFD1, OSBPL10, ADAM10, PKP4, RAPGEF6, CEBPG, FRAS1, ARL8B, ADGRB2, ARID5B, ARPC3, ZNF506, VPS4A, PUM1, COLGALT2, TCEAL7, VPS54, FGF13, LGI1, ZYG11B, RAB3GAP1, GPR85, AGPAT4, TRIM9, PSMA7, IDH3A, PPDPF, WAPL, ZNF84, RHBDD2, STAU2, TADA2A, LDHB, APPBP2, NKIRAS1, LPCAT4, ANKRD13A, NME7, SEMA3A, RNF187, KXD1, JMY, NEFH, RUNDC3A, FAM133A, CIT, CEP112, CHM, CD63, NFX1, C2CD2L, CBX1, NGEF, ATP6V0E2, CERT1, KCNH7, PSMD7, GID8, MAPK1, C2CD2, PRUNE2, SEC22C, KCNC2, DISP2, CDV3, GLO1, BORCS7, TCEAL5, NDUFA13, SESN1, PTPRK, UBE2V1, CLPTM1, INTS12, ATP6V1D, ARL1, RPLP2, EIF5B, PKN2, RMP64, STRBP, PLCL1, SHTN1, SULT4A1, CBX6, TPD52L2, HS6ST3, MFAP3L, N4BP2L2, PAQR3, PIK3R3, VDAC2, DNAAF11, SERBP1, PKM, RNF167, NFAT5, C14orf132, SMARCC1, TCF4, ZXDC, TOX, ZNF322, NCOA1, SNX19, RPTOR, MCHR2, ITGAV, SGTB, GIPC2, GPR176, ACTN2, RNF41, PPP3CC, ADGRL2, MACROD2, SYT11, ACADM, LSM14B, PHF3, TPMT, NAPG, ZNF770, NT5DC3, CAMK2B, KMT2C, RMDN3, RPL19, ASAP1, PSMG4, SEC22B, MDH1, SPTBN4, CDIP1, AKAP7, TUBA1A, ZER1, PTPN1, FYN, PSMB7, YIPF4, DHCR24, FBXO28, PGK1, STAT4, CCM2, KIAA0319L, RNF149, TESPA1, PRKCE, CSNK2A1, FHL1, GOLT1B, B4GALT5, EPB41L4B, DRC4, TRANK1, SFXN1, ACTG1, EAPP, TMEM70, MAP1S, GLS, AGO2, ARL4C, PTPN5, YPEL3, HSP90B1, NLN, OAT, RPS3, SELENOM, NRBF2, RBM26, PSMC6, ITSN2, ADSS2, AZIN1, IGSF8, MTMR6, UBXN7, RPL36A, NPAS2, KCNB2, BCL2L13, UTP23, M6PR, KCNT1, NIPSNAP1, LONRF1, ENO1, COQ10B, RABL2B, PEG10, NHP2, BSN, SMARCAD1, MARF1, TCEAL1, TMCO1, ARL16, GRB2, SCO1, CS, RPL27, PLEKHA3, TBCA, PSMB2, SNW1, PPP1R12B, OTUB1, INTS3, RPL4, FAM199X, CCDC47, RACK1, RPL15, LAGE3, TAF13, ELOB, EXOSC3, EEFSEC, CCDC186, SPATA6L, MAP3K7, PDE4B, NEUROD2, TACC2, HNRNPA3, KCNMA1, RPL39, DNAJC5, CREBRF, SPPL2A, POLR1A, BOD1L1, TDP2, FOXN3, CACNA1E, NDUFA1, RTL8C, SLC41A3, TECPR2, TMEM59, MAP2K4, USP48, KIF3B, FAM171B, SUMO2, PTPRT, TNRC6B, DCX, TBC1D14, HTT, PANK3, UQCRQ, MYO5A, TOR1AIP2, FAR2, DDX6, OGFRL1, RPS4X, MYL12B, UVRAG, TUBB4A, ZNF644, ROCK1, GOT1, RUNDC1, TKT, MTMR9, PPP2R5D, GTF3C4, FAM177A1, UBE2M, PRELID1, FBXW7, PPIL6, STAMBPL1, ZNF365, BCAS3, ATG5, CLOCK, LUZP1, TPT1, GNPDA2, JUND, SH3BGRL, TUBGCP5, DHX29, ZDHHC20, ARMC2, FNDC5, TRAPPC1, KIFBP, CGREF1, TUBE1, ATP8A2, MANEAL, ARMC9, FKBP5, ING3, KCTD3, LMO3, MPC2, CSMD2, RBM22, CFL1, CHP1, EZH1, NALCN, AEBP2, CCT2, DYNC1I2, EMC3, VPS8, CDC123, CPLX2, SMARCD3, MFN2, NBN, CLSTN2, MTCL3, WBP4, EIF3A, TMED2, WDR70, RCAN2, MBTPS2, DBNDD2, KCTD16, ENOX1, BRI3, TRMT112, KCTD2, ASPH, FIG4, OLFM3, MAPRE3, EXOSC6, TM2D3, GPR135, STK38L

Column: pnas.2300052120.sd02.xlsx-NeuNTNG2-GeneId; pnas.2300052120.sd08.xlsx-Neu_NTNG2-GeneId
Caption: Dataset S02 (XLSX)  Click here for additional data file
Genes (268): SND1, UBE2D3, NELL1, DPYSL2, RAPGEF6, VAMP3, CHN1, SPIRE1, PRKAR2B, PDSS2, CAP2, FAM81A, GABRB3, BACE2, TRIM9, CIT, NUMB, HNRNPA3, ZRANB2, RIMS1, MAP3K5, RAPGEF2, RASGRF2, CLU, ATP6V1H, RNF150, GOLGA8B, FBXO11, NCAM1, VPS13D, VPS36, KLHL2, MEF2A, CACHD1, PCM1, TAF1D, ITPR1, SPIDR, LRFN5, PHTF2, MTCH1, SKP1, SYNJ1, MAST4, JMJD1C, DHX29, LRRTM3, CDC40, FAIM2, TRPC5, ICA1L, LARGE1, NCKAP1, MAP7, HECW1, SREBF2, VPS13A, ARID1B, SHOC2, MPP7, SRGAP3, CNTNAP2, SYP, MACF1, HNRNPDL, HELZ, CACNG3, OGT, ZNF532, USP34, SCD5, EPHX4, CHD2, HIVEP3, POSTN, FBXL17, ARFGEF2, SPARCL1, ANKMY2, STRBP, INTS6L, DCLK2, PPP1R1A, ADGRL2, TRHDE, TPT1, EEA1, SENP6, CELF2, PLCG2, CELF4, JPH4, RBFOX2, DRP2, ADCY2, PLEKHM3, OXR1, STXBP5L, RPL6, SLC26A4, CAMK2B, JAM2, RAP1GAP2, PRICKLE2, CCPG1, ELP4, AP2B1, FRMPD4, ADD1, AMPH, ABHD2, ASAP1, SLAIN2, RPL24, PSME4, VEZT, JAKMIP2, PRDM2, CDH10, TMEM232, SUGP2, KANSL1, RXFP1, SLC39A10, AP1G1, KIF1A, ARPC2, RNPC3, R3HDM2, TRIM2, RPS6KA2, RAC1, FAF1, SLC30A9, CPLX2, UBA52, TTC39C, SLC23A2, PRRC2C, ATE1, ADD3, ZFAND3, BNIP3, FRRS1L, CCSER1, PCNT, BCL2L13, RNF180, FBXL2, CPNE5, CYLD, DDX17, C1orf52, ZMYM4, DTNA, FBXW7, ARL6IP5, EPB41L4A, SRPK1, GALNT14, TNR, DST, MDGA2, MAP2, GNAQ, AFDN, CABP1, PDE10A, OGFR, SPOCK3, FBXO21, FAM53B, WSB1, CDC14B, NR3C1, SAMD12, OTUD7A, FUT9, NPAT, SKIC3, REPS2, ANKRD12, CTNNAL1, RBL2, SYN3, RPL3, ATP8B1, HECW2, ABLIM1, NTRK3, NKAIN2, GTF3C1, SESTD1, SKAP2, NAP1L1, PDS5B, LUC7L2, HOOK3, TMEM178B, DYNC1I1, DGKI, BRWD1, CTTN, GABRG3, RNF144A, SH3GL2, DYNC1H1, TMSB4X, SNRPN, ARHGAP32, NF1, ATP2C1, EIF4G3, CLTC, RIMS3, RYR2, WDR7, PPP1CB, GCNT4, KCNIP2, KANSL3, ZNF638, UQCRB, ZBTB16, CNTN6, MPHOSPH8, RBFOX3, TAX1BP1, CNTNAP5, RPS15, HNRNPA2B1, TTC28, SUPT3H, PRKCE, FAM13B, QTMAN, CRACDL, RUFY2, MAGI1, OSBPL1A, PPP4R3A, PRKCB, ZNF483, SIK3, BMS1, EXOC2, CHPT1, HSPH1, GLYR1, SEC23A, GLS, FKBP5, SETBP1, UNC79, ZMYND11, ATRX, PPP3R1, DLG2, JAZF1, ART3, HERC4, MCHR2, TMEM65, HSPA12A, BZW2, SOBP, MNAT1, HSP90AB1
